Source: Rummagene, which extracts columns of genes from supplementary tables. Genes are given as human symbols even where the study used another organism, and not in the table's order.

Genes (7): E2F1, E2F4, FOXN1, MYC, PAX5, SMAD3, SMAD4
Column: v1.xml-Table_1-Transcription_Factor

Genes (23): ARID2, BATF3, ELF5, FOXA1, GTF3C2, GZF1, KMT2C, LCOR, MCM4, MED21, MORF4L1, NCOA4, NFIX, NKX3-1, POLR1H, PRDM2, RBL1, SRF, TCEAL1, ZNF165, ZNF184, ZNF280D, ZNF281
Column: v1.xml-Table_2-Symbol

Paper: PMC2629396
